Paper: PMC9563579
Source: Rummagene, which extracts columns of genes from supplementary tables. Genes are given as human symbols even where the study used another organism, and not in the table's order.

Column: cells-11-03043.nxml--Factors
Caption: In addition, the cGAS-STING signaling pathway is regulated by a variety of unknown mechanisms (**Table 2**)  Regulation of the cGAS-STING signaling by Direct Physical Interaction. Abbreviations: G3BP1: GTPase-activating protein-binding proteins 1; PQBP1: polyglutamine binding protein 1; ZCCHC3: zinc finger CCHC-type containing 3; OASL: oligoadenylate synthetases-like; SAR1A: secretion-associated and RAS-related; DDX41: DEAD-box helicase 41; TMED2: transmembrane emp24 protein transport domain containing 2; iRhom2: inactive rhomboid protein 2; STIM1: stromal interaction molecule 1; TOLLIP: toll-interacting protein; IFI16: interferon-inducible protein 16; NLRX1: NOD-like receptor (NLR) protein; NLRC3: NOD-like receptor family CARD domain containing 3; ISG56: IFN-stimulated gene 56; ZDHHC1: zinc finger DHHC-type containing 1; TMEM203: trans-membrane 203G3BP1PQBP1ZCCHC3β-arrestin 2Beclin-1OASLSAR1A and SEC24CDDX41TMED2iRhom2STIM1TOLLIPIFI16NLRX1NLRC3ISG56ZDHHC1TMEM203
Genes (15): TMEM203, OASL, RHBDF2, NLRC3, ZDHHC1, G3BP1, TMED2, ZCCHC3, DDX41, NLRX1, IFIT1, STIM1, TOLLIP, PQBP1, IFI16
